Paper: PMC11319561
Gene lists read by software from the paper's tables and supplementary files (Rummagene). Names were converted to human gene symbols, whatever the organism studied; row order is not kept.

Column: 415_2024_12450_MOESM3_ESM.docx-0-Gene_1
Genes (6): ALS2, C9orf72, FUS, MATR3, NEK1, SOD1

Column: 415_2024_12450_MOESM3_ESM.docx-0-Gene_2
Genes (7): ALS2, DCTN1, NOTCH3, SETX, SOD1, SPG11, SQSTM1
